Gene lists read by software from the paper's tables and supplementary files (Rummagene). Names were converted to human gene symbols, whatever the organism studied; row order is not kept.

Genes (9): CNOT1, CNOT2, CNOT3, CNOT4, CNOT6, CNOT7, CNOT8, CNOT9, DDX6
Column: mmc1.pdf-0-Unnamed_6; mmc8.xlsx-Antibodies-Name

Genes (695): AAAS, ABCD3, ACAA1, ACACB, ACAT1, ACIN1, ACLY, ACTB, ACTG2, ACTN1, ADD3, AFG2B, AGFG1, AGO1, AGO2, AHNAK, AHR, AHSA1, AIMP2, AKAP8, ALB, ALDH18A1, ALDH1B1, ANKFY1, ANKHD1, ANKRD17, ANXA1, ANXA2, AP1G1, AP1M2, AP2A2, AP2M1, AP3B1, ARCN1, ARF3, ARF4, ARGLU1, ARHGAP35, ARL1, ASCC3, ASMTL, ASNS, ASS1, ATAD3C, ATP1A4, ATP2A2, ATP5F1A, ATP5F1B, ATP5F1C, ATP5PB, ATP6V1A, ATXN2L, BAG2, BEND3, BRAP, BRD3, BRIX1, BTF3, BTG1, C11orf98, C1orf35, CAD, CAND1, CAP1, CAPN1, CAPRIN1, CAPZA2, CAPZB, CASP14, CCDC71, CCNL1, CCT2, CCT3, CCT4, CCT5, CCT6A, CCT7, CCT8, CDC20, CDK1, CDK11A, CDK13, CENPP, CEP350, CFL1, CHD2, CHD4, CHTOP, CLK3, CLTC, CMPK1, CNOT1, CNOT10, CNOT11, CNOT12, CNOT2, CNOT4, CNOT6, CNOT6L, CNOT7, CNOT8, CNOT9, COG1, COPA, COPB1, COPG1, CPSF6, CPSF7, CSE1L, CTNNB1, CTPS1, CWC22, CYLD, DCD, DDHD1, DDX1, DDX17, DDX18, DDX21, DDX39A, DDX3X, DDX3Y, DDX46, DDX47, DDX5, DDX54, DDX6, DEPDC7, DHCR24, DHCR7, DHRS7B, DHX15, DHX29, DHX30, DHX9, DIAPH1, DLAT, DNAJA1, DNAJA2, DNAJC10, DNAJC11, DPM1, DPYSL5, DRG1, DSP, DYNC1H1, DYNC1LI1, ECHDC1, ECPAS, EDC3, EDRF1, EEF1A1, EEF1G, EEF2, EFTUD2, EHBP1, EIF2A, EIF2AK2, EIF2S1, EIF2S3, EIF3A, EIF3CL, EIF3D, EIF3E, EIF3F, EIF3L, EIF3M, EIF4A1, EIF4A2, EIF4A3, EIF4B, EIF4E2, EIF4ENIF1, EIF4G1, EIF4G2, EIF5B, EML6, ENO1, EPPK1, EPRS1, EPS8L2, ERAL1, ERLIN1, ERLIN2, ESYT1, ETFA, EXOC4, EZR, FAM193A, FANCI, FARSA, FASN, FASTKD5, FAT1, FAU, FBXO7, FLG, FLG2, FLNA, FLNB, FTSJ3, FUS, FXR1, G3BP1, GAK, GAPDH, GARRE1, GARS1, GCN1, GDI2, GEMIN4, GET3, GFPT2, GIGYF2, GIT1, GNL3, GRSF1, GSPT1, GTF2A1, GTF3C4, GTPBP4, GUCY1A1, H1-3, H1-5, H2AC20, H2AC21, H2AZ2, H2BC18, H2BC21, H3-7, HADHA, HAUS2, HAUS6, HDLBP, HEATR1, HELLS, HELZ, HIGD1A, HLCS, HMGB2, HNRNPA0, HNRNPA1, HNRNPA2B1, HNRNPA3, HNRNPC, HNRNPD, HNRNPF, HNRNPH3, HNRNPK, HNRNPM, HNRNPU, HNRNPUL2, HSDL2, HSP90AA1, HSP90AB1, HSP90B1, HSPA4L, HSPA5, HSPA8, HSPA9, HSPB1, HSPD1, HSPE1, HSPH1, HUWE1, IARS1, IARS2, IGF2BP2, ILF2, ILF3, IMP4, INTS2, INTS6L, INTS9, IPO5, IPO7, IPO9, IQGAP1, ITCH, JAK1, JUP, KARS1, KCMF1, KHSRP, KIAA0232, KLK10, KPNA4, KPNA6, KPNB1, KRT1, KRT10, KRT14, KRT16, KRT17, KRT18, KRT19, KRT2, KRT4, KRT5, KRT6A, KRT6B, KRT72, KRT76, KRT8, KRT9, L3HYPDH, LARP1, LBR, LDHB, LMNA, LRPPRC, LSM14B, LUC7L2, LUC7L3, MACC1, MACROH2A1, MAP4, MATR3, MCCC1, MCCC2, MCM2, MCM3, MCM4, MCM6, MCM7, MED15, MED23, MELK, MISP, MMS19, MPRIP, MRPS34, MSH2, MTHFD1, MYBBP1A, MYH9, MYO18A, MYO1B, MYO1C, MYO1D, MYO6, MYOF, NAA15, NAMPT, NAP1L1, NAT10, NCAPD3, NCAPG2, NCBP1, NCBP2AS2, NCLN, NDUFA9, NEK1, NIBAN2, NIFK, NMD3, NOC3L, NOLC1, NONO, NOP16, NOP56, NOP58, NPEPPS, NPHP3, NPM1, NTPCR, NUCLEOLIN, NUDT21, NUFIP2, NUMA1, NUP107, NUP133, NUP205, NUP214, NUP62, NUP85, NUP98, NXF1, OBI1, OCRL, OFD1, OLA1, PABPC1, PABPC4, PAICS, PAK2, PARK7, PARP1, PARP14, PARVA, PATL1, PC, PCBD1, PCBP1, PCBP2, PCCA, PCCB, PCNA, PDCD6IP, PDIA6, PFKL, PFKP, PFN1, PGAM5, PGPEP1, PHB1, PHB2, PHGDH, PI4KA, PIGU, PKM, PKP2, PKP3, PLEC, PLS1, PMPCA, PNO1, POLRMT, PPA1, PPFIA3, PPIA, PPID, PPIG, PPL, PPP1CB, PPP2R1A, PPP2R2D, PRDX1, PRDX2, PRDX6, PRKAG1, PRKDC, PRPF40A, PRRC2B, PRRC2C, PRSS3, PSAP, PSMC5, PSMC6, PSMD12, PSMD14, PSMD3, PSMD6, PTBP1, PUM2, RAB1A, RAB3B, RACK1, RAD50, RAN, RANBP2, RANBP6, RARS1, RARS2, RB1, RBM14, RBM25, RBM39, RBMX, RC3H1, RCN3, RFC2, RFC5, RNF214, RPL10, RPL10A, RPL11, RPL13, RPL13A, RPL14, RPL15, RPL17, RPL18, RPL18A, RPL19, RPL21, RPL22, RPL23, RPL23A, RPL24, RPL26, RPL27, RPL27A, RPL28, RPL29, RPL3, RPL31, RPL32, RPL34, RPL35, RPL35A, RPL36, RPL36A, RPL37, RPL37A, RPL38, RPL4, RPL5, RPL6, RPL7, RPL7L1, RPL8, RPL9, RPLP0, RPLP1, RPLP2, RPN1, RPN2, RPP30, RPS10, RPS11, RPS12, RPS14, RPS15, RPS15A, RPS16, RPS2, RPS20, RPS23, RPS24, RPS26, RPS27, RPS27A, RPS28, RPS3, RPS3A, RPS4X, RPS5, RPS6, RPS7, RPS8, RRP12, RSL1D1, RTRAF, RUNDC3A, S100A11, S100A9, SAMHD1, SEC16A, SEC23B, SEC23IP, SEC24C, SEC61A1, SEMA3E, SEPTIN2, SEPTIN9, SERBP1, SERPINB12, SERPINB2, SERPINH1, SF3B1, SFPQ, SFXN1, SH3BP4, SHROOM3, SHTN1, SLC25A1, SLC25A10, SLC25A13, SLC25A18, SLC25A3, SLC25A5, SLC25A6, SLC2A1, SLTM, SMARCA4, SMARCA5, SMC1A, SMC2, SMC4, SMG1, SMG7, SNRNP200, SNRNP70, SNRPB, SNRPD1, SNRPD3, SNX16, SNX4, SON, SPATA2, SPTAN1, SPTBN1, SRGAP3, SRP14, SRP68, SRP72, SRPRA, SRRM1, SRRM2, SRSF11, SRSF3, SRSF7, SRSF8, SSB, ST7L, STAG2, STAR, STAT1, STAT3, STBD1, STK4, SUB1, SUPT16H, SYNCRIP, TAF2, TAGLN2, TARS1, TCP1, TECR, TELO2, THADA, THOC2, TIMM23, TIMM50, TK1, TKT, TLN1, TMEM131, TMEM263, TMEM33, TMOD3, TNNI1, TNPO1, TNRC6B, TNRC6C, TOB2, TOP2A, TRA2B, TRAP1, TRIM25, TRIP12, TRIP13, TSLIG3A, TTC17, TTI1, TUBA1A, TUBA1C, TUBA4A, TUBB3, TUBB4B, TUBG1, TXN, TYW3, U2AF2, U2SURP, UBAP2, UBAP2L, UBR4, UFL1, UGDH, UNC45A, UPF1, UQCRC2, URB2, USP10, USP34, USP6NL, USP7, USP9X, UTP15, UTP18, UTP20, UTP25, VCP, VDAC1, VDAC2, VIRMA, VPS13C, VPS35L, VPS37A, WARS1, WDPCP, WDR1, WDR72, WDR75, WNK4, XAB2, XPO1, XPO5, XRCC5, XRCC6, XRN1, YARS1, YBX1, YTHDF3, YWHAQ, ZC3HAV1, ZFYVE16, ZGRF1, ZMAT3, ZMPSTE24, ZNF175, ZNF281, ZNF326
Column: mmc2.xlsx-Bio-ID_data-Unnamed_21

Genes (740): AAAS, ABCD3, ABCF1, ACAA1, ACACA, ACACB, ACAT1, ACIN1, ACLY, ACTB, ACTG2, ACTN1, ADD3, AFG2B, AGFG1, AGO1, AGO2, AHNAK, AHR, AHSA1, AIMP2, AKAP8, ALB, ALDH18A1, ALDH1B1, ALYREF, ANKFY1, ANKHD1, ANKRD17, ANXA1, ANXA2, AP1G1, AP1M2, AP2A2, AP2M1, AP3B1, ARCN1, ARF3, ARF4, ARGLU1, ARHGAP35, ARL1, ASCC3, ASMTL, ASNS, ASS1, ATAD3C, ATP1A4, ATP2A2, ATP5F1A, ATP5F1B, ATP5F1C, ATP5PB, ATP6V1A, ATXN2L, BAG2, BEND3, BRAP, BRD3, BRIX1, BTF3, BTG1, C11orf98, C1orf35, CAD, CAND1, CAP1, CAPN1, CAPRIN1, CAPZA2, CAPZB, CASP14, CCDC71, CCNL1, CCT2, CCT3, CCT4, CCT5, CCT6A, CCT7, CCT8, CDC20, CDK1, CDK11A, CDK13, CENPP, CEP350, CFL1, CHD2, CHD4, CHTOP, CLK3, CLTC, CMPK1, CNOT1, CNOT10, CNOT11, CNOT12, CNOT2, CNOT3, CNOT4, CNOT6, CNOT6L, CNOT7, CNOT8, CNOT9, COG1, COPA, COPB1, COPG1, CPSF6, CPSF7, CRYBG1, CSE1L, CTNNB1, CTPS1, CTTN, CWC22, CYFIP1, CYLD, DCD, DDHD1, DDX1, DDX17, DDX18, DDX21, DDX24, DDX39A, DDX3X, DDX3Y, DDX46, DDX47, DDX5, DDX54, DDX6, DEPDC7, DHCR24, DHCR7, DHRS7B, DHX15, DHX29, DHX30, DHX9, DIAPH1, DLAT, DNAJA1, DNAJA2, DNAJC10, DNAJC11, DPM1, DPYSL5, DRG1, DSP, DYNC1H1, DYNC1LI1, ECHDC1, ECPAS, EDC3, EDRF1, EEF1A1, EEF1D, EEF1G, EEF2, EFTUD2, EHBP1, EIF2A, EIF2AK2, EIF2S1, EIF2S3, EIF3A, EIF3CL, EIF3D, EIF3E, EIF3F, EIF3L, EIF3M, EIF4A1, EIF4A2, EIF4A3, EIF4B, EIF4E2, EIF4ENIF1, EIF4G1, EIF4G2, EIF5B, EML6, ENO1, EPPK1, EPRS1, EPS8L2, ERAL1, ERLIN1, ERLIN2, ESYT1, ETFA, EXOC4, EZR, FAM193A, FANCI, FARSA, FASN, FASTKD5, FAT1, FAU, FBL, FBXO7, FLG, FLG2, FLII, FLNA, FLNB, FTSJ3, FUS, FXR1, G3BP1, GAK, GAPDH, GARRE1, GARS1, GART, GCN1, GDI2, GEMIN4, GET3, GFPT2, GIGYF2, GIT1, GNL3, GRSF1, GSPT1, GTF2A1, GTF3C4, GTPBP4, GUCY1A1, H1-3, H1-5, H2AC20, H2AC21, H2AZ2, H2BC18, H2BC21, H3-7, HADHA, HAUS2, HAUS6, HDLBP, HEATR1, HELLS, HELZ, HIGD1A, HLCS, HMGB2, HNRNPA0, HNRNPA1, HNRNPA2B1, HNRNPA3, HNRNPC, HNRNPD, HNRNPF, HNRNPH1, HNRNPH3, HNRNPK, HNRNPL, HNRNPM, HNRNPR, HNRNPU, HNRNPUL2, HSDL2, HSP90AA1, HSP90AB1, HSP90B1, HSPA1B, HSPA4L, HSPA5, HSPA8, HSPA9, HSPB1, HSPD1, HSPE1, HSPH1, HUWE1, HYOU1, IARS1, IARS2, IGF2BP2, ILF2, ILF3, IMP4, INTS2, INTS6L, INTS9, IPO5, IPO7, IPO9, IQGAP1, ITCH, JAK1, JUP, KARS1, KCMF1, KHSRP, KIAA0232, KLK10, KPNA4, KPNA6, KPNB1, KRT1, KRT10, KRT14, KRT16, KRT17, KRT18, KRT19, KRT2, KRT4, KRT5, KRT6A, KRT6B, KRT72, KRT76, KRT8, KRT9, L3HYPDH, LARP1, LBR, LDHA, LDHB, LMNA, LRPPRC, LSM14B, LUC7L2, LUC7L3, MACC1, MACROH2A1, MAP4, MATR3, MCCC1, MCCC2, MCM2, MCM3, MCM4, MCM6, MCM7, MED15, MED23, MELK, MISP, MMS19, MPRIP, MRPS34, MSH2, MTHFD1, MYBBP1A, MYH9, MYO18A, MYO1B, MYO1C, MYO1D, MYO6, MYOF, NAA15, NAMPT, NAP1L1, NAT10, NCAPD3, NCAPG2, NCBP1, NCBP2AS2, NCLN, NDUFA9, NEK1, NIBAN2, NIFK, NMD3, NOC3L, NOLC1, NONO, NOP16, NOP56, NOP58, NPEPPS, NPHP3, NPM1, NTPCR, NUCLEOLIN, NUDT21, NUFIP2, NUMA1, NUP107, NUP133, NUP205, NUP214, NUP62, NUP85, NUP98, NXF1, OBI1, OCRL, OFD1, OLA1, PABPC1, PABPC4, PAICS, PAK2, PARK7, PARP1, PARP14, PARVA, PATL1, PC, PCBD1, PCBP1, PCBP2, PCCA, PCCB, PCK2, PCNA, PDCD6IP, PDIA6, PFKL, PFKP, PFN1, PGAM5, PGPEP1, PHB1, PHB2, PHGDH, PI4KA, PIGU, PKM, PKP2, PKP3, PLEC, PLS1, PMPCA, PNO1, POLR2A, POLRMT, PPA1, PPFIA3, PPIA, PPID, PPIG, PPL, PPP1CB, PPP2R1A, PPP2R2D, PRDX1, PRDX2, PRDX6, PRKAG1, PRKDC, PRPF40A, PRPF8, PRRC2A, PRRC2B, PRRC2C, PRSS1, PRSS3, PSAP, PSMC4, PSMC5, PSMC6, PSMD12, PSMD14, PSMD3, PSMD6, PTBP1, PUM2, RAB1A, RAB3B, RACK1, RAD50, RAN, RANBP2, RANBP6, RARS1, RARS2, RAVER1, RB1, RBM14, RBM25, RBM39, RBMX, RC3H1, RCN3, RFC2, RFC5, RGPD1, RNF214, RPL10, RPL10A, RPL11, RPL13, RPL13A, RPL14, RPL15, RPL17, RPL18, RPL18A, RPL19, RPL21, RPL22, RPL23, RPL23A, RPL24, RPL26, RPL27, RPL27A, RPL28, RPL29, RPL3, RPL31, RPL32, RPL34, RPL35, RPL35A, RPL36, RPL36A, RPL37, RPL37A, RPL38, RPL4, RPL5, RPL6, RPL7, RPL7A, RPL7L1, RPL8, RPLP0, RPLP1, RPLP2, RPN1, RPN2, RPP30, RPS10, RPS11, RPS12, RPS14, RPS15, RPS15A, RPS16, RPS17, RPS2, RPS20, RPS23, RPS24, RPS25, RPS26, RPS27, RPS27A, RPS28, RPS3, RPS3A, RPS4X, RPS5, RPS6, RPS6KA1, RPS7, RPS8, RPS9, RRP12, RSL1D1, RTRAF, RUNDC3A, S100A11, S100A9, SAMHD1, SCRIB, SEC16A, SEC23B, SEC23IP, SEC24C, SEC61A1, SEMA3E, SEPTIN2, SEPTIN9, SERBP1, SERPINB12, SERPINB2, SERPINH1, SF3B1, SFPQ, SFXN1, SH3BP4, SHROOM3, SHTN1, SLC16A1, SLC25A1, SLC25A10, SLC25A13, SLC25A18, SLC25A3, SLC25A5, SLC25A6, SLC2A1, SLTM, SMARCA4, SMARCA5, SMC1A, SMC2, SMC4, SMG1, SMG7, SNRNP200, SNRNP70, SNRPB, SNRPD1, SNRPD3, SNX16, SNX4, SON, SPATA2, SPTAN1, SPTBN1, SQSTM1, SRGAP3, SRP14, SRP68, SRP72, SRPRA, SRRM1, SRRM2, SRSF11, SRSF3, SRSF7, SRSF8, SSB, ST7L, STAG2, STAR, STAT1, STAT3, STBD1, STK4, SUB1, SUPT16H, SURF4, SURF6, SYNCRIP, SYNRG, TAF15, TAF2, TAGLN2, TARS1, TCP1, TECR, TELO2, TGM1, THADA, THOC2, TIMM23, TIMM50, TJP1, TK1, TKT, TLN1, TMEM131, TMEM263, TMEM33, TMOD3, TNK1, TNNI1, TNPO1, TNRC6A, TNRC6B, TNRC6C, TOB2, TOP2A, TRA2B, TRAP1, TRIM25, TRIP12, TRIP13, TSLIG3A, TTC17, TTI1, TUBA1A, TUBA1C, TUBA4A, TUBB, TUBB3, TUBB4B, TUBG1, TXN, TYW3, U2AF2, U2SURP, UBAP2, UBAP2L, UBR4, UFL1, UGDH, UNC45A, UPF1, UQCRC2, URB2, USP10, USP34, USP6NL, USP7, USP9X, UTP15, UTP18, UTP20, UTP25, VARS1, VCP, VDAC1, VDAC2, VIRMA, VPS13C, VPS35L, VPS37A, WARS1, WDPCP, WDR1, WDR72, WDR75, WNK4, XAB2, XPO1, XPO5, XRCC5, XRCC6, XRN1, YARS1, YBX1, YTHDF3, YWHAQ, ZC3HAV1, ZFYVE16, ZGRF1, ZMAT3, ZMPSTE24, ZNF175, ZNF281, ZNF326, ZNF598, ZYX
Column: mmc2.xlsx-Bio-ID_data-Unnamed_22

Genes (31): AGO2, ANKHD1, ANKRD17, CNOT1, CNOT10, CNOT12, CNOT2, CNOT3, CNOT6, CNOT6L, CNOT7, CNOT9, EIF4B, G3BP1, GSPT1, HSPA5, PABPC1, PRRC2A, PRRC2B, PRRC2C, SERBP1, SERPINB2, STAR, SYNRG, TMEM131, TNRC6A, TOB2, UBAP2, UBAP2L, UPF1, XRN1
Column: mmc2.xlsx-CNOT1-mTID_interactors-Table_S1; mmc2.xlsx-CNOT1-mTID_interactors-Unnamed_1

Genes (45): AGO2, AHNAK, ANKHD1, ANKRD17, ANXA2, ASCC3, CCT8, CNOT1, CNOT10, CNOT12, CNOT2, CNOT3, CNOT4, CNOT6, CNOT6L, CNOT7, CNOT8, CNOT9, CRYBG1, CTTN, DDX6, EDC3, EIF4B, EIF4E2, FLNA, FLNB, G3BP1, GIGYF2, GSPT1, HSPA8, MED23, NUFIP2, PABPC1, PAK2, PRRC2C, SERPINB2, STAR, SYNRG, TNK1, TNRC6A, TRIM25, UBAP2, UBAP2L, UPF1, USP10
Column: mmc2.xlsx-CNOT4-TID_interactors-Table_S1; mmc2.xlsx-CNOT4-TID_interactors-Unnamed_1

Genes (11): CNOT1, CNOT3, CNOT6, CNOT6L, CNOT7, CNOT9, EIF4B, GSPT1, UBAP2, UBAP2L, UPF1
Column: mmc2.xlsx-Yeast_and_Human-CNOT1mTID_and_Not1TID-interactors

Genes (14): CNOT1, CNOT3, CNOT4, CNOT6, CNOT6L, CNOT7, CNOT8, CNOT9, DDX6, GIGYF2, GSPT1, UBAP2, UBAP2L, UPF1
Column: mmc2.xlsx-Yeast_and_Human-CNOT4TID_and_Not4TIDinteractors

Paper: PMC12682128
